Paper: PMC7437311
Gene lists read by software from the paper's tables and supplementary files (Rummagene). Names were converted to human gene symbols, whatever the organism studied; row order is not kept.

Column: APJCP-21-791.nxml--Primer_set
Caption: Diagnostics, Rotkreuz, Switzerland, 25 ng of cDNA, 2 pmol of each specific primer pair (**Table 1**)  Primers Used in the StudyFUCA1GAPDHICAM2MDM2p21p53PAI-1S100A9WIP1
Genes (8): TCEAL1, PPM1D, S100A9, SERPINE1, GAPDH, ICAM2, FUCA1, MDM2
